Paper: PMC4496207
Gene lists read by software from the paper's tables and supplementary files (Rummagene). Names were converted to human gene symbols, whatever the organism studied; row order is not kept.

Column: oncotarget-06-9125.nxml--Gene_name
Caption: cancer cells have shown marked inhibition or promotion of proliferation and invasion, respectively. Table **3**  Predicted direct targets of miR-155 in cancerSOCS1TP53INP1PPP2CABcl-2Smad2Smad5RhoAApaf-1SPI1 (PU.1)C/EBPβVHLSEL1LJMJD1ABACH1SHIP1HDAC4PIK3R1APCCLDN1SKICDC73FOXO3aMLH1CK1α
Genes (16): APC, BACH1, BCL2, CDC73, CLDN1, HDAC4, INPP5D, KDM3A, MLH1, PIK3R1, PPP2CA, SEL1L, SKI, SOCS1, TP53INP1, VHL
